Paper: PMC9245290
Gene lists read by software from the paper's tables and supplementary files (Rummagene). Names were converted to human gene symbols, whatever the organism studied; row order is not kept.

Column: 12943_2022_1608_MOESM8_ESM.xlsx-HCT116-Unnamed_3
Caption: assay with biotinylated circEZH2 probe, and followed by mass spectrometry (Fig. 7A; Additional file **8**)  Additional file 8
Genes (317): NUDT16, ZYX, PLEC, AP3S1, TOP3A, CYB5R3, TRNAU1AP, RPA1, PRKDC, RPS8, ATP5PO, EEF1G, PCBP1, MCCC2, RCE1, TFRC, EPRS1, KCNAB2, SLC2A1, ETF1, PCCB, S100A8, RPLP2, BRIP1, SLC25A4, PA2G4, EEF2, FLG, ZC3HAV1, RPL4, TDP1, HRNR, PCBP4, EBP, TNPO1, ENO1, MCM10, MMS19, PHF5A, RPL13A, RPN2, FYCO1, PSMD3, YWHAZ, CLTC, RNASEH1, LRPPRC, PGRMC1, FAM162A, IMMT, GPR179, APOBEC3F, DYNLT1, SLC16A3, RPA3, DCD, SNRNP200, HNRNPAB, USP10, RARS1, VDAC2, CASP14, PURA, EIF3F, CCT7, RAD54L, PDCD11, TMED10, YBX2, IGF2BP3, RPN1, UPP1, XRCC6, SLC4A4, NSUN2, CD81, TM9SF2, ATP5MK, UPF1, INIP, SF3A3, SLIRP, CCT3, GART, HLTF, RPTOR, BABAM2, FABP5, EPCAM, RDH11, KPRP, COPB1, WDR76, SF3B3, RPA2, CFAP54, RPS24, POT1, MKKS, LBR, PC, PCBP2, TRMT61B, ELAVL1, ATP1A1, DNAJA3, SETX, RADX, CPT1A, MTREX, MYBBP1A, PCLAF, SLC25A5, SLC38A1, CASQ2, FBH1, SERPINH1, MAP4, ATP1B1, PIP, SNRPA, DMBT1, HOXA1, IGF2BP2, LGALS1, NUCLEOLIN, XPOT, TRIM28, POF1B, SLC25A6, CHCHD3, SGTA, TIMM50, EEF1B2, PCBP3, FHL3, SURF4, ACOT7, RPS12, CCDC47, RPL22, ITGA3, KPNB1, ALB, SF3B4, HNRNPA3, DPM1, SBSN, SSR4, ASCC3, IGF2BP1, B3GALT6, HNRNPA0, APOBEC3B, ZCCHC3, PYGB, ITGB4, RPL11, HSD17B12, CALML5, MAGT1, HNRNPDL, RACK1, NUP93, TSHZ1, ASCC1, CTC1, UBLCP1, ATP5F1C, AGPS, APOBEC3C, RPL31, RPS4X, SLC3A2, HELB, SNRPF, PUSL1, DHCR7, RPS3A, TREX1, PHB2, SLC25A3, RBM3, NARS1, ACOT9, STN1, COPA, RPS3, RPL8, U2AF2, HSPD1, RBMS1, APMAP, PTGES3, RPL18A, RER1, ARF4, LAMP1, TMX2, NUDT21, HNRNPK, HMGB1, ATP5MG, PREB, RPS25, XRCC5, THEM6, HSP90AB1, ERCC2, RPL18, HMCES, RPL14, IPO9, SMARCAL1, DAD1, CANX, IPO7, SSBP1, RPS16, MYH9, HMGB2, SLC25A11, PDCD6, PPT1, XPO1, TUBA4A, SRSF7, TEN1, ABCB7, PTBP1, MGME1, DSG1, ZCCHC8, MBOAT7, JMJD1C, SRP14, PRDX1, COX4I1, TXN, YTHDF1, SLC1A5, ADO, U2AF1, UQCR10, SMARCA5, YBX1, STT3B, SKP1, PUF60, PCCA, PYGL, MMAA, TRAP1, BCCIP, TECR, SYNCRIP, SEC61A1, YTHDF2, CSE1L, PSME2, S100A9, RBMS2, RSL1D1, SRBD1, PCNA, RPS18, CAND1, HNRNPM, COPB2, ATP2A2, VAPA, RMI1, MOV10, DARS1, NCAPG, CCAR2, ILF2, VDAC3, YWHAQ, PABPC1, CTSB, CLIC1, RAB10, SCD, CYC1, RPL9, STK39, HERC2, DERL1, PRPF8, S100A6, ASPH, FLG2, SF3B1, NEIL1, HSD17B11, HNRNPD, DDOST, SF3B5, KHDRBS1, VDAC1, RPL30, BPIFB1, DDX18, GID8, NABP1, SLC4A7, CSTA, SLC35E1, RPS9, NDUFA11, HNRNPLL, COXFA4, HNRNPL, ZNFX1, MSI2, LYZ

Column: 12943_2022_1608_MOESM3_ESM.xlsx-Sheet1-Unnamed_1
Caption: chromosome-wise location and expression of identified and expressed circRNAs on human chromosomes, and about 90.**3**  Additional file 3
Genes (62): ITGA8, TNXB, EGLN3, MTHFD1L, IPO7, ACACB, TTBK2, AURKA, BCAR3, NPAS3, SLC25A26, ADGRB3, ARHGAP15, LIFR, TMC5, ADAMTSL1, AMY2B, CNIH3, MROH1, LDLR, SNX25, TMEM181, ACYP2, SLCO4A1, SLC7A6, RUNX1, ASPHD1, FAM228B, KIF2C, ZCCHC4, EML1, HMGCS1, ASPH, EXOSC1, PCDH7, DPYD, EZH2, ADGRL3, ATOSA, SLC26A3, CRPPA, GCN1, SFMBT2, TRAPPC9, ABCA6, RPS5, ARHGAP10, FBXO7, RBPMS, EDIL3, SLC12A2, PRKAR1B, POLI, LPAR1, GRIN2D, PDE4D, EPHB4, SMARCC1, EXOC6B, ATXN10, ARHGEF28, CCNB1
